Source: Rummagene, which extracts columns of genes from supplementary tables. Genes are given as human symbols even where the study used another organism, and not in the table's order.

Genes (598): ACADSB, ACOT4, ACTC1, ACTN2, ACVR1, ACVR1B, ADGRG1, ADRA1A, AGL, AGO2, AGTPBP1, AJUBA, AKT1, ALDH3A1, ALDH6A1, ALDOA, ALS2, AMDHD1, AMN1, AMPD1, ANAPC2, ANKLE1, ANXA8, AP1AR, AP2A1, APOE, APP, AQP5, ARC, ARFGAP3, ARG1, ARG2, ARHGAP28, ARHGAP4, ARHGDIA, ARHGEF9, ARPIN, ARRB2, ATG14, ATM, ATP1B1, ATP5F1A, ATP6V1E1, AXL, B3GALT1, B4GALT1, BAD, BAG5, BAX, BBS7, BCHE, BDNF, BECN1, BHLHA15, BIN1, BLMH, BOK, BPIFA1, BRD7, BTC, C5AR2, CABYR, CACNA1C, CALM3, CAMSAP1, CASR, CAV1, CAV2, CCDC22, CCDC63, CCDC88C, CCL11, CCL19, CCL24, CCL5, CCNYL1, CD1D, CD34, CD38, CD40, CD46, CD74, CDT1, CENPV, CEP120, CEP85, CLDN15, CLEC3B, CLTC, CNOT7, COL21A1, COPRS, COX6B1, CPD, CPTP, CRH, CRHBP, CSF1, CSH2, CSK, CSNK2A1, CTAGE6, CTDP1, CTNNA2, CTNNBIP1, CTR9, CTSH, CUL3, CXCL14, CXCL3, CXCR3, CYP1B1, CYP27A1, CYP7B1, CYTH3, DAP, DAPK1, DAZ3, DCST1, DEFA1, DEFB4A, DET1, DGKG, DGUOK, DHRS7C, DHX9, DKC1, DKK3, DMPK, DNAJC5, DOLPP1, DPP10, DPP6, DRAM2, DRD4, DTX1, DYNLT2B, DYRK1A, EDN1, EDNRB, EIF2AK2, EIF2AK4, EIF2B2, EIF4A3, EIF4E, EIF4EBP3, EIF5A, ELK4, ENTPD5, EPHA2, EPHA3, EPS8L1, ERBB3, ERBB4, ETS1, ETV1, EXOSC10, EZH1, FASN, FES, FFAR2, FGF3, FGF8, FGFR1, FIS1, FKBP1B, FLRT3, FOXA3, FOXC1, FOXF1, FOXH1, FOXM1, FOXO1, FOXO3, FOXP1, FPR1, FTH1, FUS, GABRG3, GALNT12, GALR1, GATA3, GATA6, GBX1, GCLC, GDF7, GFI1, GGA3, GGT7, GINS4, GIPR, GLIS1, GLS2, GNPTAB, GORASP1, GOT1, GOT2, GPBAR1, GPC2, GPI, GRB14, GRINA, GSK3B, GSN, GSS, GSTM2, GSTO1, GUCA2A, GZMB, H3-3A, H3-5, H4C11, HAUS5, HDAC4, HDAC7, HES1, HEXB, HIP1R, HLA-G, HMGA2, HNRNPA2B1, HNRNPU, HORMAD1, HOXA2, HOXA3, HOXB9, HP, HSF1, HSPA2, HSPA8, ICOS, ID4, IFNA21, IFNG, IFNK, IGBP1, IGF1, IGSF11, IKZF3, IL10, IL12B, IL13RA2, IL18, IL23R, IL4, ILK, INHA, INHBA, INPP5K, INPPL1, INSR, IRF1, ITCH, ITGA2, ITGA4, ITGA6, ITGB1BP1, ITPR1, JPH2, JPH3, KANK2, KANSL2, KCNB1, KCNE2, KCNF1, KCNG2, KCNJ13, KCNK1, KCNK2, KDM5D, KEL, KIDINS220, KIF18A, KMT2D, KPNA1, KRT35, KRT78, KRTAP4-2, KRTAP5-1, LACRT, LAMP1, LCN2, LEF1, LETM1, LGALS3, LHPP, LHX6, LIF, LILRA4, LIMA1, LIMCH1, LIN28A, LIPC, LRAT, LRP8, LRRC4, LSM8, LZTS3, MAP1S, MAP2, MAP3K12, MAPK8IP1, MAPK8IP2, MAPK9, MAPRE1, MBP, MCAT, MCF2, MCPH1, MCTS1, MED1, MED19, MFHAS1, MGAT3, MICB, MIEF2, MIF, MKS1, MLH1, MOCS1, MPV17, MRE11, MRPS11, MTMR4, MTPN, MX2, MYCBP2, NBEAL2, NCKAP1L, NDRG4, NELFB, NEUROG1, NF1, NIBAN2, NKD2, NKX2-1, NKX2-5, NKX3-1, NLRC3, NLRP12, NME1, NONO, NOTCH1, NPHP4, NPLOC4, NPNT, NPR1, NR2F6, NR4A3, NRARP, NRG1, NRP1, NSF, NSMF, NUF2, NUP188, NUP62, NUP88, NXF2B, OGT, OPRD1, OR10H2, OR10H5, OR1S2, OR6C6, OTOG, OXCT1, OXTR, P2RX2, P2RX4, PAX1, PAX7, PCBP4, PDCD1, PDCD4, PDCD5, PDE1A, PDE4A, PDGFA, PDHX, PDILT, PFN1, PGAM2, PHB1, PHF1, PHPT1, PIGB, PIGQ, PIN1, PIP5K1C, PITX3, PKD2, PLA2G1B, PLA2G2A, PLA2G6, PLAT, PLAUR, PLCB3, PLD2, PLEKHG4, PLGRKT, PLK1, PLN, PLPP5, PLXNA4, PLXND1, PNPLA5, PPM1K, PPP1CA, PPP2R1A, PRAME, PREX1, PRKACG, PRKCZ, PRTG, PSMB1, PSMC5, PSMD10, PSME4, PSMF1, PTGS2, PTK2B, PTPN22, PTPRB, RAB3GAP2, RACGAP1, RAD51, RAE1, RALB, RANGAP1, RAP1A, RAPGEF1, RARA, RBP4, RDX, REG3A, RELA, RET, RGCC, RGS4, RHOD, RIPK2, RIT2, RLIM, RND3, RNF187, RNF5, ROBO2, ROCK2, RORC, RPA1, RPL24, RPS24, RPS4Y1, RPTOR, RPUSD3, RRN3, RUFY3, RUNX2, RYK, RYR2, S100A2, SAMTOR, SBDS, SDHD, SDK1, SDR16C5, SELENOF, SELENOS, SELPLG, SEMA3G, SEMA6A, SERINC2, SERINC5, SERPINB3, SESN2, SESN3, SFTPD, SGCD, SH3GL1, SIAH3, SIRT1, SLC12A8, SLC13A4, SLC20A2, SLC23A2, SLC25A32, SLC28A2, SLC30A10, SLC38A2, SLC9B1, SLF1, SLN, SMAD4, SMCR8, SMO, SMPD1, SNAPIN, SNORC, SNW1, SNX17, SOD1, SORD, SOX11, SOX9, SP1, SPINK1, SPIRE2, SPO11, SPTA1, SPTBN1, SRC, SRCIN1, SSC5D, STAC2, STAR, STC2, STK32A, STRA6, STX18, STX1A, STX7, SUPT6H, SYAP1, SYT10, SYT4, SYT6, TAF9, TAOK3, TBC1D22B, TBC1D3C, TBX20, TEX14, TGFB3, TH, THADA, THOC1, THY1, TIMP2, TIPE3, TLE5, TLR2, TLX2, TMEM100, TNFAIP1, TNFSF12, TNFSF4, TNNT2, TP73, TPCN2, TRAF6, TRAK2, TREML4, TRIM24, TRIM58, TRMT112, TRMT61B, TRPM5, TSC1, TSG101, TSN, TTK, TTN, TUT4, TWIST1, TWNK, TXN, UBB, UBE3A, UCN, UNC13C, UNC5CL, UQCRHL, USP12, USP17L2, USP17L5, VAMP2, VANGL2, VCAM1, VEGFA, VPS13D, VSIR, WDFY1, WDR1, WFDC10B, WNT3A, WNT4, WNT5A, WNT7A, WRN, XBP1, XRN1, ZC3H12A, ZEB2, ZFPM2, ZGPAT, ZNF420, ZYX
Column: bt-30-1-98-supple2.xlsx-GO_BP-Unnamed_217

Genes (597): ABCC1, ABL1, ABL2, ABRA, ACP1, ACP5, ACSL1, ADAM17, ADGRA2, ADIG, ADRA2C, AFAP1L2, AGER, AGT, AGTR2, AIFM1, AKAP8L, AKR1D1, ALDH1A2, ALG9, ALOX15, ALPK1, ALX1, AMBP, AMPD3, ANAPC5, ANGPT1, ANGPTL8, APC, APOE, AQP2, ARF1, ARHGAP21, ARHGAP42, ARHGDIA, ARHGEF2, ARHGEF5, ARID1A, ARRB2, ASTN2, ATAT1, ATG5, AXIN2, B3GAT1, B3GLCT, B3GNT4, BBS7, BCL6, BLK, BLOC1S1, BMP4, BRCA2, BRD7, C1QTNF12, C5AR2, CACNA1D, CAMK2A, CARD14, CASQ1, CAV1, CAV3, CBFB, CCDC93, CCL13, CCL19, CCL21, CCL25, CCL3L3, CCN2, CCN3, CCND1, CCNE1, CCR2, CD2, CD38, CD74, CDA, CDON, CELA1, CHAF1B, CHD7, CHD8, CHIA, CLDN19, CLN6, CLPSL2, CLRN1, CNGB1, CNOT7, COBL, COL1A1, COMMD1, COX6C, CPEB4, CPSF3, CREB3L1, CREB3L4, CRHR1, CRY2, CSF1R, CSHL1, CSNK2A2, CTBP2, CTDNEP1, CTNNA1, CTNNB1, CTSH, CTSL, CTSV, CUL2, CUL7, CUL9, CXCR4, CYP1A1, CYP27B1, CYTH2, DAB2, DAB2IP, DAGLB, DAPK1, DAZ2, DCP1B, DDX11, DEFA3, DEPDC1, DGKH, DHFR, DHRS3, DHX38, DLL4, DNAAF19, DNAAF5, DNAJC3, DNLZ, DOCK1, DUSP16, DVL1, DXO, EDN3, EEF2, EFNA1, EHD2, EIF2AK3, EIF2AK4, EIF2B5, EIF2S1, EIF4B, EIF4EBP1, ELAPOR1, ENPP2, EP300, EPHA4, ERBB4, ERBIN, ERCC1, ERCC6, ERRFI1, ETV2, EXT1, EZH2, F2, FBXL2, FBXO43, FBXO5, FBXO7, FBXW4, FBXW7, FBXW8, FCER1G, FDX1, FEZF2, FGA, FGF18, FGF19, FGF20, FGF4, FGF9, FGFR3, FLCN, FLNA, FLRT2, FLT3, FNBP1L, FOSL2, FOXC2, FOXE3, FOXF1, FPR2, FREM1, GABRP, GAS6, GBX2, GCLC, GCLM, GGT5, GJA5, GJC2, GLTPD2, GMFB, GPC3, GPC5, GPLD1, GPR161, GPR27, GPSM2, GRK2, GRM1, GSK3A, GSN, GSTP1, GTF2I, H1-5, H3-3B, H4C3, HAP1, HCK, HDHD5, HEMK2, HERPUD1, HGF, HIF1A, HIPK2, HLX, HMGA2, HNRNPF, HOXA2, HOXA5, HOXC4, HRNR, HSBP1, HSP90AA1, HSPB1, HSPBP1, HTR1B, HTRA2, HTT, HYAL2, HYCC1, IDH1, IDH2, IDI2, IDO1, IFNB1, IGF1R, IGF2, IL15, IL1B, IL23A, IL23R, IL4R, ILK, INHBA, INHBB, INS, IQGAP1, IRAK1, IRAK4, IRF2, ITGA1, ITGA5, ITGAM, ITGB1, ITPKA, ITPR2, KALRN, KAT2A, KCNE1, KCNG1, KCNJ14, KCNK15, KCNK2, KDM1A, KDM4C, KIDINS220, KIF5B, KIR2DL4, KIRREL1, KLF15, KLF4, KLHL10, KMT2A, KPNB1, KRTAP3-3, KRTAP5-3, LAMTOR2, LARS1, LAT, LDB1, LEF1, LEP, LGALS16, LGALS9, LIF, LIG4, LOX, LPAR3, LRP1, LRP11, MAD1L1, MAP1LC3C, MAP3K13, MAP4, MAPK13, MAPKAPK5, MAPRE3, MDM2, MEF2C, MGMT, MILR1, MINPP1, MKLN1, MLH1, MOCS2, MOGAT3, MPDU1, MPST, MRPL11, MRPS27, MSH2, MTMR1, MTMR6, MTNR1B, MUSTN1, MYB, MYBL1, NAA11, NCK2, NDUFAF2, NDUFAF7, NEDD1, NEDD4, NEIL2, NENF, NIPBL, NIPSNAP2, NKX2-5, NKX6-1, NLRC5, NLRP1, NLRP2B, NME2, NME9, NOD2, NODAL, NOLC1, NOP53, NOS1, NOTCH1, NPFF, NR1D1, NR2E1, NRARP, NRAS, NSUN3, NT5E, NUCKS1, NUDT16L1, NUMA1, NUP205, NVL, OAZ1, OBSL1, ODAPH, OLIG3, OR1S1, OR2L13, OR4K3, OR6C2, OTUD1, P2RX7, PADI4, PAFAH1B1, PAK1, PAN3, PATL2, PATZ1, PAX5, PAX6, PCDH12, PCM1, PDCD1, PDE2A, PDE3A, PDE4B, PDGFA, PDGFB, PFN2, PGAM4, PGS1, PHF2, PHIP, PIAS1, PIH1D1, PIK3C2A, PIK3CA, PIKFYVE, PKLR, PKP2, PLA2G12B, PLA2G2A, PLA2G2F, PLA2G5, PLAU, PLCG1, PLEKHB1, PLIN1, PLSCR1, PLXNA3, PMAIP1, PNCK, POLA2, POLB, PON1, POT1, POU1F1, PPP1R9A, PPP2R5B, PRDM16, PRKAR1A, PRKCQ, PRKDC, PRMT2, PROX1, PRSS37, PSMB2, PSMC1, PSMC6, PSMD1, PSMD11, PTAFR, PTGER4, PTGR3, PTK2, PTN, PTPN1, PTPRC, PTPRS, RAB37, RAB3D, RAB8A, RAD54L, RAP1A, RAP2A, RAPGEF1, RAPGEF2, RARB, RASA3, RBM4, RCC2, REG3A, RGMA, RGP1, RHOG, RIC8A, RILPL2, RIMKLB, RIMS1, RMI1, RNF19A, RNF20, ROBO3, ROCK1, ROCK2, RPA1, RPA2, RPS27, RPS5, RPS6KB1, RPTOR, RREB1, RRM1, RSAD2, RSPO2, RTN4, RTP2, RYR2, RYR3, S100B, S100P, SAFB2, SATB2, SAXO1, SCRIB, SENP1, SERPINA12, SERPINF2, SETD7, SETDB1, SETX, SFN, SGCG, SH3GL2, SHANK2, SHH, SHMT1, SIPA1, SIPA1L1, SIRT2, SKA2, SKI, SLAMF8, SLC23A1, SLC25A1, SLC25A32, SLC26A3, SLC28A1, SLC30A8, SLC44A4, SLC51B, SLC9A7, SLCO4A1, SLIRP, SLIT2, SMARCAD1, SMC1A, SMPD3, SNAP25, SNCA, SOD1, SORL1, SOX2, SOX8, SPACA1, SPR, SPTAN1, SPTBN2, SRC, SRD5A1, SREK1IP1, STAP1, STAT1, STAT5B, STX2, SUZ12, SYK, SYNE1, SYNE3, TAF3, TAF9B, TBC1D21, TBX2, TBX20, TBX21, TCP1, TEKT4, TESPA1, TGFB1, TGFBR1, THBS1, THSD7A, TIAM1, TIMP3, TLR4, TMSB4X, TNFRSF11A, TNFRSF1A, TNFSF11, TNFSF4, TNNT3, TNP1, TOP1, TPM1, TRIM25, TRIM41, TRPV4, TTC21A, TWF1, TWIST1, TXNRD1, TYROBP, UBA52, UBB, UBQLN1, UCHL1, UFD1, UGT1A1, UNC13C, UTRN, VAMP7, VANGL2, VAV1, VDR, VEGFA, VEPH1, VPS35, VPS4B, VSTM2L, WEE1, WNT11, WNT4, WNT7B, WWTR1, XPA, ZBTB7B, ZFP36, ZFPM2, ZNF438
Column: bt-30-1-98-supple2.xlsx-GO_BP-Unnamed_218

Genes (593): A4GALT, ABCG1, ABL1, ACHE, ACP5, ACSBG2, ACSM2B, ACVR1B, ADGRB1, ADIPOQ, ADRA2A, ADRB1, AGAP6, AGBL4, AGRN, AHSG, AICDA, AJAP1, ALCAM, ALDH3B2, ALDOC, ALG13, ALS2CL, ANAPC1, ANAPC2, ANAPC7, ANKRD1, ANXA1, ANXA2, ANXA3, ANXA7, AP1AR, APBB1, APEH, APLNR, APOBEC1, APOE, APTX, AQP3, ARFGAP1, ARHGAP21, ARHGAP23, ARHGAP4, ARHGEF2, ARHGEF5, ARHGEF7, ARID1A, ARL13B, ATG4B, ATRAID, ATXN1, AURKA, AXIN1, BAG4, BAG5, BAIAP2L1, BAIAP3, BCO1, BDKRB2, BLNK, BMP2, BMPER, BRCA1, C14orf39, C3, CACNA1E, CALM3, CARMIL1, CARTPT, CASP8, CASQ2, CAV1, CBY1, CCL14, CCL2, CCL21, CCL24, CCN1, CCN2, CCNB1, CCR10, CD22, CD274, CD36, CD3D, CD4, CD40, CDC42, CDC42EP4, CDC7, CDH24, CDY2B, CEACAM1, CHRD, CITED1, CKAP5, CNOT4, CNOT6, CNOT9, COCH, COL4A3, COX7A1, CPE, CR1, CRB1, CRK, CSF3, CSK, CSNK1D, CSNK2B, CTLA4, CTNNA2, CTNNB1, CTSH, CUL1, CUL4B, CX3CR1, CYFIP1, CYP51A1, CYRIB, CYTH1, DAB1, DAPK3, DAXX, DCLK1, DDIT4, DEDD, DEUP1, DFFA, DGKQ, DIO3, DKK1, DLL1, DNAJC2, DNAJC5, DNM2, DOCK2, DPH1, DRD1, DST, DVL2, EEF2K, EFNA2, EFNA5, EIF4EBP2, EIF4G1, EMC10, EN1, ENDOU, EPHA2, EPHB1, EPO, ERCC2, EREG, ERFE, ERN1, ESCO2, EXOC6, EYA1, EYS, F2R, FANCD2, FBXW7, FCER2, FECH, FERMT1, FFAR3, FGB, FGF1, FGF10, FGF20, FGF21, FGF5, FGFR2, FKBP5, FLG2, FLNA, FLT3LG, FMR1, FOXC1, FOXC2, FOXJ1, FOXO1, FOXO3, FOXP1, FTL, FZD5, GABRR1, GALNT16, GATA4, GCG, GCLM, GDF3, GDF6, GDF7, GDI1, GEN1, GFRAL, GLP1R, GNMT, GOLGA2, GPER1, GPI, GPLD1, GPR18, GPR32, GPS2, GRM5, GSK3A, GSK3B, H4C8, HASPIN, HAUS4, HCN1, HDAC3, HEY1, HEY2, HHEX, HIF1A, HJV, HLF, HMGB1, HNF1B, HOMER3, HOXA7, HOXC5, HPX, HSF1, HSPA1A, HTR3A, HTRA1, HUS1, HYCC1, IDH2, IFNA2, IFNG, IGF1R, IL17D, IL18, IL2, IL36B, IL5, INHA, INHBB, INS, INSIG1, IRAK2, ISL2, ITGA1, ITGA2, ITGAV, ITGB1BP1, ITK, ITPKB, ITPR3, KANK1, KAT2A, KAT2B, KCNAB2, KCNH1, KCNJ11, KCNJ15, KCNK3, KDM6A, KIAA0319, KLF7, KNL1, KRTAP2-4, KRTAP5-4, LAMC1, LAMTOR1, LAMTOR2, LBH, LBP, LEF1, LEP, LEPR, LGALS9, LHX1, LIF, LIG4, LIMK1, LOXL1, LRP4, LRP6, LRRTM2, MAPK1, MAPK3, MAPT, MARK2, MARK4, MBL2, MBOAT4, MEF2C, MEFV, MET, MFF, MGST1, MIF, MOSMO, MPO, MRE11, MSH2, MSH3, MSX1, MT-ND3, MTCL1, MTDH, MTMR7, MUC15, MYB, MYBL2, MYC, MYCBP, MYLIP, NAA10, NCKAP1L, NDFIP1, NDST1, NEURL1, NFKBIZ, NKX2-5, NLRC4, NLRP11, NMNAT1, NODAL, NOL8, NOS3, NOTCH1, NPHS1, NPSR1, NPTN, NPVF, NR1H2, NR1H4, NR4A2, NR4A3, NRP1, NUDT15, OAZ2, OPLAH, OPN1LW, OR10Q1, OR14A16, OR4N4, OR6C4, OR8B2, OSGIN1, OVOL1, P2RX2, P2RY1, PA2G4, PADI3, PAEP, PAK1, PAK3, PAX2, PBX1, PCGF2, PCK1, PCYT1B, PDCD4, PDCD5, PDE4A, PDE8A, PDGFRA, PDPK1, PDZD11, PELI1, PFKFB1, PHIP, PHLDA1, PIGM, PIK3CA, PIK3R1, PIKFYVE, PIWIL2, PLA2G1B, PLCG2, PLCL2, PLIN5, PLK1, PLN, PLOD1, PML, PNMA3, POT1, POU2F3, POU3F1, PPARA, PPARD, PPFIA1, PPIL2, PPP1R3B, PPP2R5B, PPP4R4, PRKAR1B, PRKCD, PRKCZ, PRKD2, PRMT7, PRODH, PSMA1, PSMB3, PSMC2, PSMC6, PSMD1, PSMD2, PSMG2, PTCH1, PTK2B, PTN, PTPN2, PTPRD, RAB11FIP2, RAB33B, RAD54L, RAG1, RAP1B, RAPSN, RARG, RBM10, RCHY1, RDH12, RET, RGCC, RHOD, RIGI, RIPK1, RIPOR2, RNF152, RNF187, RNF207, ROCK1, RPA2, RPA3, RPF2, RPL10A, RPL5, RPS28, RPS6, RPTOR, RS1, RTCB, RTN4, RUNX1, RYK, RYR1, S100A1, SAC3D1, SART3, SCARB1, SCFD1, SDC1, SEC22B, SELENON, SFXN3, SGO1, SH3BP5L, SH3GLB1, SH3RF2, SHH, SHISA8, SHMT2, SIN3A, SIRPA, SKIL, SLC13A3, SLC17A5, SLC1A1, SLC32A1, SLC6A17, SLC8B1, SLCO3A1, SLIRP, SLIT2, SLX4, SMAD3, SMN1, SMURF1, SNCA, SNX10, SOCS2, SOX4, SOX9, SPAAR, SPIDR, SPTB, SQLE, SRC, SREBF1, SRGAP2, SRI, SSBP3, SSH1, ST6GALNAC4, STC2, STXBP4, SULT2A1, SUN1, SUV39H1, SVIP, SYN1, SYNJ2BP, SYNPO2L, SYT1, SYT6, TAFA3, TAOK1, TBCD, TBX5, TDRD9, TENM3, TERF1, TFIP11, TGFB1I1, THBS1, TIMP4, TKFC, TLR9, TMEM64, TMSB15B, TMTC3, TNF, TNFRSF21, TNKS, TNP2, TNRC6B, TOP3A, TOR1A, TPM1, TRAF6, TRAPPC5, TRH, TRIB3, TRIM32, TRMO, TRMT1, TRPC5, TRPV1, TSLP, TSPO, TSPOAP1, TSSK2, TUBB, TYROBP, TYSND1, U2AF1, U2AF1L4, UBB, UBE2B, UBR1, UCN2, UGT3A2, UHMK1, ULK2, UPF1, UVRAG, VANGL2, VARS2, VAV2, VCX, VEGFA, VGF, VPS16, VWA2, WASHC5, WBP11, WBP2, WHAMM, WNK4, WNT1, WNT10B, WNT2B, WRN, WT1, XCL1, XPC, XRCC3, YBX3, YTHDC1, YTHDC2, YTHDF2, YY1, ZBTB17, ZBTB7A, ZDHHC12, ZFP36L1, ZFX, ZNF335, ZNF485, ZNF703, ZSWIM8
Column: bt-30-1-98-supple2.xlsx-GO_BP-Unnamed_219

Genes (592): AANAT, ABCC1, ABCD1, ABCD3, ACTN3, ACVR1, ACVR1C, ACVRL1, ADAM9, ADAMTS1, ADGRG1, ADIPOQ, ADRA2C, ADRB1, AFDN, AIF1, AKT1, ALOX12, ALS2, AMPD2, ANAPC15, ANAPC4, ANG, ANGPTL3, ANKRD1, ANKRD17, ANXA1, ANXA2, AP2A1, AP2A2, APBB2, APLNR, APOA1, APOA4, APOD, APOE, APOL3, APP, AQP11, AR, ARHGDIA, ARID5B, ARX, ASAP1, ASGR1, ASIC2, ASPA, ASPH, ATF2, ATM, ATP5F1A, ATP7A, AVP, AVPI1, AXIN2, AZU1, BACH2, BAG4, BAIAP2L2, BAK1, BDNF, BIRC2, BMP4, BMP5, BOK, BPTF, BRCA2, BRIP1, BRSK2, C1R, C1RL, CACNA1C, CACNG8, CACTIN, CALM1, CAMK2A, CAMSAP2, CARD8, CARMIL1, CASP9, CAT, CAV1, CAV3, CBL, CCDC40, CCL15, CCL3, CD209, CD27, CD40LG, CD58, CD6, CDC20, CDC26, CDH22, CEMIP, CEP78, CFLAR, CHMP4B, CHMP5, CLCF1, CLEC4C, CLEC5A, CNNM4, CNOT1, CNOT8, COMMD6, COPS9, COQ2, COX7A2, CPLX3, CRKL, CRYBA1, CSF3R, CSK, CSNK1D, CSNK1E, CTBP2, CTNS, CTSH, CTSV, CX3CL1, CXCL1, CXCL11, CYFIP1, CYLD, CYP19A1, DAB2IP, DAXX, DAZ4, DBNL, DCPS, DENND1B, DEPDC1B, DGKA, DLG4, DMTN, DNAAF4, DNAJA1, DOCK1, DOLK, DPH2, DPH3, DRD2, DVL3, ECM1, EFNA3, EFNB2, EGF, EGFR, EHD3, EIF5, ELN, ELOVL1, ELOVL3, ELP3, EMD, ENO1, EOMES, EP300, EPHB2, EPOR, ERO1A, ESF1, EXOC8, EXOSC10, EZH2, EZR, F3, FBN1, FBXO45, FBXW7, FCGR1A, FDFT1, FER, FFAR2, FGF1, FGF2, FGF6, FGFR1, FGG, FGR, FLT3LG, FOLR1, FOSL1, FOXA1, FOXC1, FOXH1, FOXM1, FOXP1, FREM2, FURIN, FYN, GABRR2, GBA1, GCK, GCLC, GDF7, GDNF, GEM, GEMIN4, GGA3, GLA, GLYATL2, GMFG, GNA11, GNL3L, GOPC, GPER1, GPLD1, GPRASP3, GPX1, GRIP1, GSK3B, GSTM2, H3-4, H4C2, HACD3, HAGH, HAT1, HBB, HDAC4, HEBP2, HELT, HKDC1, HLA-E, HLX, HMGB2, HMGCR, HOMER2, HOXA9, HOXB3, HOXC6, HSFY1, HSPA1A, HSPA1B, HTR3C, HYAL1, IDH3A, IFITM1, IFNG, IFT122, IGFBP3, IGHMBP2, IL19, IL20RB, IL23A, IL37, IL6, IL6ST, ILK, IMPACT, INHBA, INS, INSIG1, IQCB1, ITGA2B, ITGA6, ITGB2, ITGB3, ITPKB, IWS1, JAG1, JAG2, JAK2, JCAD, JPH4, KALRN, KANK2, KARS1, KCNA5, KCNJ16, KCNMA1, KDR, KITLG, KLF15, KLF9, KRT38, KRT81, KRTAP5-10, LAMP2, LAMTOR2, LCE4A, LCMT1, LECT2, LEP, LGALS9, LIG4, LILRA5, LIMK1, LIPA, LMAN1, LOXL2, LTK, LUC7L3, LYN, MAP3K5, MAPK3, MAPK9, MAPKAPK3, MARK1, MBTPS2, MCMDC2, MDFIC, MDGA1, MET, MICAL1, MICB, MKKS, MLH1, MNS1, MORC3, MSH2, MSH4, MSR1, MST1R, MT-ATP6, MT3, MTHFD1L, MTMR4, MYC, MYO5A, NANOS2, NBN, NBR1, NCAPH, NCKAP1L, NCOR2, NDEL1, NDUFA11, NEUROD2, NF1, NKD2, NLRP12, NMNAT3, NOCT, NOD2, NOG, NOTCH1, NOTCH2, NPFF, NPY, NR1I2, NR6A1, NRG1, NSUN3, NUF2, NUP62, NUPR2, ONECUT2, OPN1MW, OR2Z1, OR5B17, OR7E24, OR8S1, OSGIN1, OSTC, OXSR1, P2RX7, P2RY2, PABPC1, PAK1, PAK2, PALM, PARL, PATL2, PAX6, PAX8, PCBP4, PCIF1, PDE4B, PDGFB, PDGFD, PDGFRB, PDPK1, PDX1, PECAM1, PELI1, PFKFB2, PGAP3, PIAS2, PIK3CG, PIK3R2, PITPNM1, PLA2G1B, PLCB1, PLCD4, PLCG1, PLCH2, PLD6, PLEK2, PLOD2, PLPP3, PLSCR5, PM20D1, PNLIP, POLE3, POR, POU3F2, POU4F2, PPARG, PPP1R10, PPP1R3G, PPP1R9A, PPP1R9B, PREX1, PRKAA1, PRKAR2A, PRKCZ, PRKDC, PRKX, PRL, PRLH, PRSS58, PSAP, PSMA2, PSMB11, PSMB4, PSMC3, PSMD12, PSMD2, PSMD3, PSME4, PTCH1, PTEN, PTGDR, PTPN1, PTPN18, PTPN2, PTPN6, PTPN9, PTPRE, PTTG1IP, PYHIN1, RAB21, RAB3GAP2, RALY, RBM4, RBP4, RELB, RELL2, RETREG1, RFX6, RGPD5, RIGI, RIPK1, RNASEH1, RNF103, RNF112, RNF40, ROR2, RPA3, RPGRIP1L, RPL11, RPL36, RPS21, RPS3, RPS6KA3, RPS7, RSAD2, RTP5, RXRA, RYR1, RYR2, SAR1B, SARM1, SCARB1, SCFD1, SDCBP, SEC24C, SELENOS, SEMA3E, SEMA4C, SERPINA12, SERPINA5, SERPING1, SFRP1, SFTPD, SGSM2, SHISA6, SIK1, SIK3, SIX3, SLAMF1, SLC25A28, SLC26A5, SLC26A6, SLC33A1, SLC39A10, SLC8A2, SLCO1B3, SLIT2, SLITRK5, SLX4, SMAD7, SMN2, SMOC2, SMPDL3B, SOCS5, SOX11, SPAG9, SPAST, SPINK2, SPIRE2, SPO11, SPRY4, SPTBN1, SRD5A2, SRPK1, SRPX2, STAC, STK3, STRA6, STXBP1, STXBP4, STYK1, SUCO, SYN2, SYNJ1, SYT4, TAB2, TAF7, TAOK1, TAT, TBC1D10B, TBC1D14, TCF21, TERF2, TERT, TGFB2, THRSP, THY1, TIA1, TLR9, TMED9, TMEM102, TMEM37, TMOD1, TNN, TOMM20, TPCN1, TPX2, TREM2, TRH, TRIM72, TRPC1, TSC1, TTF1, TUSC3, TWIST1, TYROBP, TYW2, UBC, UBE2N, UBE2V2, UHRF1, UIMC1, UNKL, USP17L2, USP21, USP47, VAMP3, VAPB, VCAN, VCP, VDR, VEGFA, VIP, WAS, WDR19, WDR81, WDTC1, WNK1, WNT1, WNT11, WNT2, WNT2B, WNT5A, WNT9B, WWTR1, XBP1, XCL1, XRCC5, YY1, ZBTB38, ZFP36L1, ZNF16, ZNF207, ZNF366, ZNF516, ZNF609, ZNF804A
Column: bt-30-1-98-supple2.xlsx-GO_BP-Unnamed_220

Genes (595): ABCE1, ABL1, ABRAXAS1, ACOD1, ACP5, ACSL4, ACVR1B, ADAMTS18, ADAP2, ADGRL3, ADGRL4, ADIPOQ, ADRA2A, ADRB2, AGTR2, AICDA, AIF1, AKAP6, AKR1C3, AKR1D1, ALDH1A3, AMBP, ANGPTL3, ANKZF1, ANXA2, ANXA3, AP5Z1, APC, APPL1, AQP1, AQP9, ARF1, ARHGAP44, ARHGEF9, ARID4B, ARIH1, ARSB, ASF1A, ASGR2, ASH1L, ATF4, ATP2A1, ATP5IF1, ATP7B, AURKC, AVP, AVPR1A, BAD, BAG3, BAP1, BCL2, BFSP1, BIRC3, BIRC5, BIRC7, BLZF1, BMP4, BMP7, BMPER, BPIFA1, BRINP3, BTG2, C1QBP, C3, C5, C9orf78, CACNA1F, CACNG7, CAMK1, CAMK2A, CASP3, CASR, CAV3, CBFA2T3, CCDC66, CCDC88B, CCL16, CCL19, CCL28, CCN2, CCNB1, CCNB1IP1, CD14, CD3E, CD44, CD46, CD47, CD55, CD68, CD74, CDK11B, CENPM, CFLAR, CHADL, CHORDC1, CHSY1, CLEC5A, CNIH3, CNNM4, COL27A1, COPG2, CPM, CRK, CROCC, CSNK1G2, CTDNEP1, CTNNB1, CTRB2, CTSH, CTSK, CTSS, CUL4A, CX3CL1, CXCL17, CYBA, CYP26A1, CYRIB, DAB1, DAZAP1, DBN1, DENND1A, DGKB, DGKI, DHDDS, DHRSX, DIABLO, DLG5, DLL1, DLX1, DMRTC2, DNAAF4, DNAJC10, DOCK2, DRD3, DRG1, DSC1, DSCAML1, DUSP19, DYM, DYNLL1, E2F1, ECE2, EDN1, EFNA4, EGF, EGFR, EGR1, EIF4E, EIF4G1, ELAPOR1, ELF3, EP300, EPB41L5, EPHA1, EPHB3, ERC2, ERCC1, ERCC2, ERCC3, ERCC6, F2, F2RL1, FBXW11, FCGR2A, FECH, FEM1C, FES, FGF1, FGF16, FGF2, FGF21, FGF6, FGF7, FGFR2, FGR, FHL1, FHOD3, FIS1, FKBP6, FMN1, FOXA2, FOXO1, FSTL4, FURIN, FXN, FYN, FYRD1, FZD1, GAPDH, GCLM, GDF5, GEM, GFRA1, GHRH, GHSR, GK, GLIPR2, GLIS1, GNA15, GNG12, GPLD1, GPR33, GPR37, GPR4, GPR55, GPR68, GPS2, GRM1, GRM5, GRN, GSK3A, GSTA1, GSTP1, GSX2, GTF2I, H2BC12L, H3C14, H4C5, H4C9, HARS1, HBD, HCK, HCRT, HDAC7, HDAC9, HEATR1, HELLS, HEY2, HFE, HINFP, HMGCR, HMGCS1, HMSD, HNF1B, HORMAD1, HOXA10, HOXC9, HPGD, HPGDS, HPRT1, HSPA1B, HTR2B, IDH3G, IFRD1, IFT57, IGF1, IKBKB, IL18RAP, IL19, IL1B, IL36A, IL6R, IMPA1, INPP5J, INPP5K, INSM1, IQSEC3, IREB2, IRF4, IRS1, ITGA1, ITGA3, ITGA6, ITGB3, JAG2, JAK2, JAM3, JCHAIN, JUN, JUP, KCNE5, KCNH2, KCNK1, KCNN2, KDM1A, KDM1B, KDM4D, KICS2, KIF5B, KIT, KLF4, KPNA6, KRT18, KRT37, KRT82, LAMP2, LAPTM4B, LATS1, LEP, LGALS9, LGMN, LHX2, LIMK1, LIMS1, LLGL1, LMNA, LMOD1, LNPEP, LPA, LPIN2, LRFN5, LRPAP1, LSR, LTA, LTO1, LYN, LYZL6, MACF1, MAD1L1, MAGOH, MANF, MAP3K13, MAPK1, MAPK3, MAPK8IP1, MAPK8IP3, MARK2, MCOLN1, METAP1, MFGE8, MGMT, MLLT3, MMP2, MMP8, MMS22L, MMUT, MR1, MRPL14, MSH3, MSH5, MSL2, MSTN, MT-ATP8, MT3, MTERF3, MTTP, MYH6, MYL2, MYO18A, MYO3B, MYOF, NAPEPLD, NCAN, NCMAP, NEDD4L, NELFCD, NEUROD1, NF1, NFATC2, NFKB2, NINL, NLE1, NLRP7, NMT1, NNT, NOD2, NPIPA1, NPNT, NPS, NQO1, NR0B1, NR0B2, NR1H4, NSD2, NTF4, NUDT12, NUP210, NUP58, OGT, ONECUT1, OR10H5, OR5B21, OR6S1, OR7C2, ORMDL1, OSR1, OTOS, OVGP1, P2RX2, P2RY10, PAEP, PAK3, PCDH20, PCK2, PCNT, PCSK6, PDGFB, PDGFRA, PDX1, PELI3, PFKFB3, PGGHG, PHLDB2, PHLPP1, PIGU, PINK1, PKLR, PKP2, PLA2G2F, PLCB1, PLCG2, PLEK, PLN, PLXNA3, PMAIP1, PNLIPRP2, POLA1, POU3F3, POU4F1, PPARA, PPIP5K1, PPP1R36, PPP1R9A, PPP2R5B, PRDM15, PRKAA1, PRKAA2, PRKAR2B, PRKCD, PRKCI, PRLR, PROK2, PSMA3, PSMC4, PSMD1, PSMD13, PSMD3, PSMD4, PTEN, PTGER2, PTGR2, PTHLH, PTK2B, PTPN11, PTPN23, PTPN3, PTPRF, PXDN, PYCR1, RAB12, RAF1, RASAL3, REST, RGS2, RHOU, RILPL1, RIMS1, RNF207, RNF217, RNF38, RNF40, ROCK2, RPAIN, RPL13A, RPL26, RPS27A, RPS6KB1, RPS7, RPS8, RWDD1, RYR2, RYR3, S100A10, S100A8, SAFB2, SBNO2, SCG5, SELE, SEMA3B, SEMA4A, SERAC1, SERPINE1, SERPINF1, SGK1, SH3RF1, SHANK1, SHLD1, SHOC1, SIDT2, SIGLEC9, SIPA1L1, SKAP1, SKI, SKOR2, SLC11A1, SLC11A2, SLC13A5, SLC1A5, SLC24A2, SLC35A2, SLC38A1, SLC40A1, SLC8A1, SLC8B1, SMURF2, SNRPB, SNX5, SOCS1, SOSTDC1, SOX9, SP3, SPG7, SPHK1, SPIRE2, SPTBN2, SPTBN4, SRRT, SSU72, STAP2, STAR, STIM1, STK11, STMN1, STOML2, STX19, STX1A, SWAP70, SYNJ2, SYNJ2BP, SYP, SYT5, SZT2, TAF5L, TARBP2, TARDBP, TAX1BP3, TBC1D16, TCAF2, TDO2, TEK, TERF2IP, TFB2M, TFCP2L1, TFDP1, TFRC, TGFB3, TIFAB, TJP1, TMEM14A, TMEM14B, TMEM38A, TMSB4X, TNC, TNFSF13, TNIK, TOR1AIP2, TPTE2, TRIAP1, TRIB3, TRIM5, TRIM8, TRPC3, TRPM6, TRUB2, TSHB, TTN, UBE2B, UBE2D1, UBXN4, UCN, UNC13A, UNC13D, UNG, USP53, VAPA, VDAC1, VEGFA, VILL, VIPR2, VIT, VPS13C, WASHC2C, WHAMM, WIPF1, WNT10A, WNT2, WNT2B, WNT3, WNT3A, WNT7A, WNT9B, WT1, WWC1, XKR9, XPO1, YWHAH, ZAP70, ZBTB7B, ZC3H12D, ZC3HAV1, ZFPM1, ZMIZ1, ZNF431, ZNF536, ZNF622
Column: bt-30-1-98-supple2.xlsx-GO_BP-Unnamed_221

Genes (584): ABCC8, ABHD17C, ACE, ACVR1, ACVR2A, ADGRE2, ADRB3, AFF2, AGO3, AGTRAP, AHR, AKIP1, AKT2, ALDH18A1, ALDH1A1, ALDOB, AMPD3, ANAPC2, ANXA2, AP1G1, AP3M1, APC, APOB, AQP9, AR, ARC, ARF1, ARF6, ARHGAP15, ARHGAP44, ARHGEF10, ARL2, ARPC5L, ARRB1, ASAP3, ATAD2B, ATG4B, ATM, ATMIN, ATP1A2, ATP5MGL, ATP6AP1, AURKB, AXL, BAG2, BAG5, BARX2, BCAS3, BCL2L1, BDKRB2, BMP10, BMP2, BMP4, BMPR2, BRINP2, BRPF1, BRPF3, BTC, BTRC, C2CD4A, C4A, CA2, CABP1, CADM1, CARMIL1, CAV3, CBL, CBX8, CCDC39, CCL17, CCL21, CCN2, CCNA2, CCNC, CCND1, CD27, CD3G, CD70, CD74, CD81, CDC20, CDC42, CDC45, CDY2B, CELA1, CENPV, CEP131, CEP295, CFC1, CFLAR, CHIA, CHMP4C, CLDN1, CLEC4A, CLIC4, CNOT7, CNOT9, COBL, COMP, COX7B, CPN1, CPNE6, CRACR2A, CSNK1G3, CSNK2B, CSPG4, CTH, CTNNB1, CTSG, CTSZ, CTTN, CX3CR1, CXCL12, CYBB, DAB1, DAG1, DAZ1, DBNL, DCUN1D3, DDIT4, DDX39B, DDX54, DGKG, DIABLO, DIAPH1, DLG1, DLL1, DLX2, DMAC2L, DNAJA1, DNAJC13, DNAJC27, DNAJC28, DOCK11, DPEP1, DRAXIN, DRD4, DSG1, DTNBP1, DYNC2I1, DYRK3, E2F1, EDN3, EFNA5, EGR1, EIF2B4, EIF4E3, EIF4EBP1, EIF6, ELF5, ELK1, ELN, ELP3, EMP2, ENDOD1, ENPP1, EPHA10, EPHA3, ERCC4, EREG, ERO1A, EXOSC3, F2R, FAP, FBXL2, FCGR2B, FER, FFAR1, FGF10, FGF2, FGF3, FGF8, FHL2, FKBP1A, FN1, FOLR1, FOXA1, FOXL2, FOXO3, FUS, FXYD1, FZD9, GAB1, GAL, GBP1, GDF5, GDI1, GEM, GFRA2, GHRHR, GJA1, GLI3, GNAI2, GPC4, GPER1, GPS2, GPX1, GREM1, GRM4, GRSF1, GSK3A, GSK3B, GSTA2, GTSE1, GZMA, H4C13, HAO1, HASPIN, HBE1, HCK, HCRT, HDAC1, HDAC4, HECW2, HES1, HFE, HLA-DPA1, HMGB2, HMOX1, HNRNPU, HOXA1, HOXA11, HOXC11, HRG, HSPA1A, HSPA6, HYAL1, IBTK, ICAM1, ID2, IDUA, IFNL2, IFT52, IFT54, IGF1, IGSF22, IKBKB, IL10, IL17B, IL1B, IL2, IL23A, IL4, IL6ST, ILK, IMPA2, IP6K1, IRF1, IRF3, IRS1, IRS2, ITCH, ITGA4, ITGAM, ITPK1, JAK2, JAK3, JMJD1C, JPH3, JUN, KANK4, KCNA5, KCNB1, KCNJ1, KCNK2, KCNK5, KCNN4, KCTD16, KCTD5, KIAA0319, KLRK1, KMT2B, KRT19, KRT27, KRT36, KRTAP26-1, LAT2, LCN2, LCP1, LHX1, LIMS1, LMX1A, LOX, LPAR1, LPL, LRRC26, LSM1, LSM4, LTF, LY96, LZTS2, MAP2K4, MAP3K6, MAP4K4, MAPK14, MAPK3, MAPK8, MAPT, MBNL1, MCAT, MCM8, MEGF8, MGARP, MIB1, MICB, MIEF2, MKKS, MLH1, MMP12, MMP14, MMP3, MMP9, MOGAT2, MPIG6B, MRC1, MRPS26, MSR1, MT-ATP6, MTCL1, MTHFD2L, MTLN, MTM1, MTMR4, MTOR, MUL1, MYB, MYC, MYCBP2, MYO9A, MYOC, MYOM3, NADK, NANOS1, NCOA6, NDUFAF2, NEGR1, NEK10, NEK2, NEK7, NELFB, NF1, NFAM1, NFE2, NIBAN2, NLRP6, NME5, NOP58, NOS2, NPPA, NR1H4, NR4A3, NRXN1, NSUN5, NUBP1, NUDT1, NUP62, ONECUT1, OR2L13, OR2V2, OR5A2, OR6B3, OR6F1, OR7A5, ORMDL3, OTX1, OXCT1, P2RX7, P2RY12, PAFAH1B1, PAFAH1B2, PAK1, PARP9, PASK, PBK, PCDHB5, PCDHGC3, PCK1, PCM1, PDCD1, PDE4D, PDGFRB, PDK1, PDPK1, PFKFB4, PFN1, PHACTR4, PHF23, PIAS4, PIDD1, PIGW, PIGY, PIGZ, PIH1D1, PIK3CA, PIK3R4, PKM, PLA2G2C, PLAA, PLCH1, PLEKHM1, PLRG1, PML, POFUT1, POLD1, POLR1A, POU3F4, POU4F2, PPA2, PPBP, PPM1F, PPP1CA, PPP1R9A, PPP2CB, PPP2R1A, PPP3CA, PRAME, PRDM16, PRKCA, PRKCE, PRMT6, PSMA2, PSMA4, PSMB5, PSMC5, PSMD2, PSMD4, PSMD5, PSME1, PSME4, PTDSS1, PTGER4, PTK2, PTK2B, PTPN2, PTPN6, PTPRC, PTPRG, PTPRR, RAB11FIP1, RAB21, RAB7A, RAD9B, RAP1GAP2, RBM19, RDX, RELA, REN, RFNG, RGCC, RGS4, RHOU, RNF169, RNF182, ROBO1, ROMO1, ROPN1B, ROR2, RPS15, RPS6KB1, RPS9, RSF1, RTN4R, RUNX3, RYR3, S100A12, S100A9, SCARB1, SCO1, SDC2, SEMA5A, SERPINF1, SERPINF2, SESN2, SETMAR, SFRP1, SGSM1, SH2D1A, SHARPIN, SHH, SIAH1, SIGLEC16, SIRT1, SLBP, SLC10A1, SLC16A9, SLC1A1, SLC25A10, SLC26A11, SLC26A5, SLC27A1, SLC39A10, SLC39A6, SLC41A1, SLC8A3, SMG9, SNAI2, SNAPIN, SNCA, SND1, SNRPC, SOCS6, SOST, SOX10, SPATA22, SPDYA, SPHK1, SPOCK3, SRC, SREBF1, SRSF11, ST3GAL4, STAT1, STAT6, STK39, STRA6, STX3, SUMO1, SYCP1, SYN3, SYT1, SYT4, SYTL4, TAB2, TAC1, TAF9, TCF23, TEF, TENT4B, TERF1, TFAP2A, TFDP2, TGFB1, TGFB2, TGFBR1, TLN1, TLR4, TLR9, TMEM131L, TMUB2, TNPO3, TOR1AIP1, TRERF1, TRIB2, TRIM67, TRIM8, TRPC6, TST, TTBK1, TTN, TUBG1, TYRP1, UCHL1, UGT1A1, UNC13D, UQCRC2, USP30, USP44, USP51, VAMP7, VCX, VDAC1, VEGFD, VLDLR, VPS37D, WAS, WNT2, WNT2B, WNT5A, WNT9A, WRN, WWTR1, XBP1, XCR1, YOD1, ZC3H11A, ZCCHC12, ZCCHC3, ZDHHC7, ZMIZ1, ZNF451, ZNF497, ZNF655, ZNF675, ZPR1
Column: bt-30-1-98-supple2.xlsx-GO_BP-Unnamed_222

Paper: PMC8724844 (part 76 of 138)
